Paper: PMC4309630
Gene lists read by software from the paper's tables and supplementary files (Rummagene). Names were converted to human gene symbols, whatever the organism studied; row order is not kept.

Column: bcp0079-0241.nxml--Unnamed_4
Caption: Metabolism profile of TKIs (Table **2**)  Metabolism profile of FDA-approved TKIsInhibitsCYP1A2CYP2C8CYP2C9CYP2C19CYP3A4CYP3ACYP2B6CYP1A1CYP2D6CYP3A4/5CYP2E1
Genes (10): CYP1A2 UGT1A9 SLC35A2 CYP2C8 CYP2C19 UGT1A1 CYP3A5 CYP2C9 CYP1A1 CYP2D6

Column: bcp0079-0241.nxml--Unnamed_6
Caption: Metabolism profile of TKIs (Table **2**)  Metabolism profile of FDA-approved TKIsInhibitsCYP1A2CYP2C8CYP2C9CYP2C19CYP3A4CYP3ACYP2B6CYP1A1CYP2D6CYP3A4/5CYP2E1
Genes (9): CYP2C9 CYP2B6 CYP3A4 CYP1A2 CYP2C8 CYP2E1 CYP2D6 CYP1A1 CYP2C19
